Source: Rummagene, which extracts columns of genes from supplementary tables. Genes are given as human symbols even where the study used another organism, and not in the table's order.

Genes (6): CD38 CD69 CXCR3 HAVCR2 TFRC TIGIT
Column: ppat.1012524.s014.xlsx-Sheet1-Name_1

Paper: PMC11981193
